Paper: PMC9999668
Source: Rummagene, which extracts columns of genes from supplementary tables. Genes are given as human symbols even where the study used another organism, and not in the table's order.

Column: 13059_2023_2877_MOESM1_ESM.docx-4-TF
Caption: has developed a number of robust methods for GRN inference and analysis (Additional file **1**)  Additional file 1: Text S1. Summary of netZoo methods. Figure S1. Elastic net coefficients of regorafenib drug sensitivity regression on TF targeting. The analysis includes all 1,132 TFs modeled in the GRNs of 76 melanoma cell lines. The tails of this distribution are represented in Fig. 2B. Figure S2. Correlating TCA cycle metabolite and enzyme levels to infer pathway direction. Figure S3. Absolute LDH protein levels do not convey the underlying metabolic network. Figure S4. Reconstruction of a multi-omic partial correlation network using DRAGON. Figure S5. Timeline of netZoo methods’ publications. Table S1. Input data for netZoo methods. Table S2. Pairwise combinations of multi-omic data to build a CCLE integrated partial correlation network. Table S3. Resources table. Data used for the various analysis presented in the main text is presented in the following table. Table S4. Experimental design and statistical methods for the analyses presented in the main text. Table S5. Genes names of 1,132 TFs modeled in CCLE GRNs
Genes (1132): ZNF684, HSF1, IRF7, HOXA3, OTP, PROX1, POU6F1, TBR1, NR3C1, FOXN1, SP4, MEOX2, TBPL2, ZNF764, RREB1, ZNF416, LBX1, MLX, ZNF567, SOX1, DUXA, SKOR1, CDX1, FOXD4L6, RAX, GATA2, HNF1A, HSF4, OVOL1, E2F8, ZNF671, MXI1, ZNF174, ZNF782, HMX2, TBX2, OSR1, ZNF490, ATF5, HOXB1, ZNF442, ATF6, LHX5, TFAP2A, ZNF626, NOBOX, ZNF7, NKX2-4, ZBTB22, NR2C1, NR1H2, ZFP14, NFE2L1, DMRTA1, RELB, ZNF74, ZNF616, CPEB1, TEAD2, ZNF418, CEBPZ, TBX5, TCF15, ZNF212, ZNF205, LEF1, SP1, JDP2, FOXO1, NFIC, IRX6, ZNF594, TBX22, BATF, NFIB, NFATC4, MEF2D, GABPA, ZBTB42, ZNF213, CEBPA, SOX21, ZNF792, NEUROD1, DNMT1, ZNF784, IRF8, ZNF566, HOXC13, CIC, HOXD9, ZNF143, SHOX2, RELA, STAT4, KLF4, ZSCAN16, ZNF93, ZNF846, STAT1, HOXB5, ZNF157, ZNF695, ZNF547, ZKSCAN1, ZNF662, ZNF586, VAX1, NEUROG2, RFX7, HOXA5, ZNF611, ZNF776, ATOH7, TBX4, YBX3, ZBTB12, NR1I2, BCL6B, REST, NKX6-3, ZFHX3, ZNF77, NKX6-2, ZNF582, PBX3, RFX5, MYBL1, DBX1, SOX4, IKZF3, LBX2, E2F2, ZNF257, ZNF615, TEAD4, TBX6, ZNF790, FOXH1, TFCP2, MEF2B, ZNF765, ZNF774, ZNF879, HHEX, PRRX1, ZSCAN4, ALX1, TBX18, RUNX3, ZNF429, EGR3, ZNF302, NR5A2, ESX1, ZNF44, ZNF382, MAX, EGR1, ARID3C, TFEB, SPZ1, ZNF300, CEBPG, SP2, JUNB, HSF2, KLF6, CEBPE, ZBTB43, ZNF287, ZFX, ZNF780A, ATOH8, ONECUT1, NR5A1, TLX2, NEUROD6, GMEB1, SCX, PAX8, ZNF704, IRF3, ZIM2, HAND2, ZNF707, EPAS1, HIC2, ZNF169, ETV5, BSX, ZNF266, ZBTB4, TFDP1, MAFG, MEIS2, HOXB7, ZNF506, STAT3, SPIC, FOXI3, ZNF76, ZNF35, TWIST1, ESRRG, NFE2L3, ETV3, DMRTC2, NR2F6, MXD4, LHX1, RFX6, RORC, ZSCAN10, ZBTB18, MYBL2, ZNF34, USF2, SMAD5, ZNF783, FOXA1, ZNF777, MYOD1, PHOX2B, ZSCAN23, HOXD13, ZNF341, MECOM, PRDM14, CREB3L2, ZBTB37, MYC, ZNF17, ZBTB3, ZBTB26, ALX3, MNX1, RAX2, MSC, ZKSCAN7, ZNF263, SNAI1, GLIS3, ZNF432, SP7, ASCL4, MBD2, ZNF552, NFKB1, GATA5, ZNF675, ASCL5, ZNF135, ZNF655, ZNF267, IRF1, ZNF875, MEOX1, FOXA2, SMAD9, LIN54, PAX2, ZNF565, NKX1-1, ATF3, FOXR2, MESP2, CREB1, ZNF26, ESRRA, HNF4G, ZNF331, MYCL, NFE2, ZNF322, ZIM3, HOXA7, RXRG, VENTX, OLIG1, SOX9, ZNF16, ONECUT3, SIX6, THRA, ZKSCAN3, TGIF1, BATF3, SNAI2, NR3C2, FOXD2, POU6F2, ZNF33A, GFI1, MITF, TFAP2C, HES4, POU4F3, ZNF19, ZNF232, LIN28A, ZNF12, ZNF350, ZNF134, ZNF692, GSC, IRF6, PDX1, PRDM16, KLF2, ZNF479, STAT6, ZIC1, ZNF558, POU2F3, ZNF519, SREBF2, SOX18, CENPB, FOXG1, EBF3, NR2E1, NFYC, MEF2A, KMT2A, ZNF140, ZNF75A, DPF1, POU2F2, E2F6, HOXC6, ELF1, ZNF81, ZNF41, ETS1, ZNF468, ZNF563, MLXIPL, ZNF610, ZNF620, ASCL1, ZBTB1, KLF13, ZNF3, KLF11, EVX1, DLX1, ZFP3, ONECUT2, ZNF417, ZNF425, NFIL3, ZFP90, TBX3, ZNF528, ZNF621, ZNF154, ELK4, RHOXF2, CREB3L4, ZNF787, MYCN, GRHL2, MEIS3, RBPJL, TCF12, BARX2, PRDM6, NEUROG3, TWIST2, PBX4, ZNF311, RUNX1, HOXC10, NPAS3, GLI3, ELF3, SKOR2, RORB, HOXB2, BBX, RUNX2, ZNF177, HOXA4, ZNF225, NRF1, ZNF540, ETV3L, MTF1, SOX6, HMX3, ZNF561, PAX6, ZNF383, ZNF467, ZNF596, PROP1, UBP1, ZNF562, SCRT2, GCM2, VSX2, LHX2, ZNF485, HMGA2, ZNF284, ZBTB7B, CREB3L1, NFE2L2, DBX2, ZNF398, HELT, LMX1A, NKX1-2, ZNF701, HMX1, ZNF148, DLX4, GSC2, MYNN, ZNF736, NR0B1, ZNF557, GBX1, ZNF71, IRX4, EBF2, FOXN2, NKX3-1, RHOXF2B, TGIF2LX, ZNF79, RORA, SOHLH2, ZNF133, FOXD4L3, HINFP, PLAG1, ZNF334, TCF7L2, ZNF771, KLF1, ETV6, WT1, DPF3, ZNF211, ZNF730, ZBTB32, IRF2, DDIT3, ZNF443, ZNF436, SIX2, VAX2, FOXC1, ZNF260, RXRA, KLF9, SOX15, POU3F4, ZNF33B, NFYA, ZBTB2, ZSCAN30, ZNF799, ZNF587, OTX2, IRX1, GCM1, ZSCAN5A, NR2E3, NHLH1, HOXA1, ZNF786, HOXD1, MYF6, TLX3, SIM2, BARX1, IRX5, ST18, ZNF285, TFDP3, EVX2, ZSCAN31, USF1, ZNF627, ARNT, ZNF22, PPARA, ZNF713, LHX8, HOXA9, ZNF181, ASCL3, DMRT3, FOXJ1, ZNF343, HES7, FOXF2, TCF7, FEZF1, CTCF, EBF1, HES1, NR6A1, KLF5, ZNF708, DLX5, E2F3, TBXT, CREB3, ZNF480, FEZF2, KLF7, NAIF1, STAT5A, ATF2, ZFHX2, MZF1, YY2, FOXD1, MAF, KLF10, ZNF445, GSX2, ATOH1, RFX4, ZNF501, EMX1, ZNF132, ZFP2, ZNF430, ZNF785, MYT1L, IRF9, GLI2, CDX2, ZNF821, PRDM9, FOXI2, LHX9, ZNF280A, FOSB, FOXR1, NKX2-6, ZNF222, NEUROG1, PROX2, ZNF589, EGR2, ZNF454, ERG, ARID5B, ZNF8, ZNF525, PATZ1, ARGFX, CREBZF, TBX19, ZNF778, NFYB, PRDM1, PPARD, TCF4, TOPORS, CDX4, ARNT2, TBX10, ZFP42, ISL1, ZNF337, ZNF808, MSX2, ZNF274, E2F4, ZNF681, POU3F2, ELF4, ZNF460, KLF3, HEY1, ZNF597, OLIG2, RFX2, NR2F1, ZNF30, GFI1B, PTF1A, SIX1, ZNF649, ZNF571, NFAT5, LCOR, XBP1, ZFP82, TP53, ZNF530, ZNF605, HOXA13, E2F5, ARID3A, ZNF669, ZNF384, ZNF740, ZNF682, ZNF791, ZNF574, POU5F1, ARID3B, HOXB8, ZNF276, FOXP3, FOXF1, HOXC5, SP5, HOXC9, TGIF2, NKX2-5, TCF23, ZNF550, ZNF524, ZNF444, HOXC11, MLXIP, FEV, MYOG, PAX3, ZNF69, TEAD3, FOXI1, SCRT1, FOXP2, ZNF202, ETV4, ZNF529, FOXB1, ZNF282, BMAL1, OLIG3, TEF, DLX3, BCL6, SNAI3, ZNF273, NR2C2, ZNF264, NR4A3, ZNF85, AR, AIRE, TAL1, NFATC1, IRF4, ZNF10, HEY2, NR1H4, VSX1, ZNF714, ZBTB6, SPI1, ZNF431, ZNF619, ZNF394, HOXD8, HES3, SOX30, LYL1, ZNF595, POU1F1, ZNF614, PAX5, ZNF487, ZNF304, GRHL1, ZNF613, STAT5B, FOXD4L1, DRGX, ZFP69, ZNF100, FOXN4, TFAP2D, SOX7, HOXD3, ZNF660, ZNF716, RBPJ, ZNF333, THRB, EN1, MAFF, ANHX, IKZF2, HIVEP2, EBF4, HES5, NEUROD4, ZNF184, HOXA6, ZNF324B, NOTO, ZFP57, SOX13, E2F7, SRF, ASCL2, AHRR, CREB5, NFKB2, ZNF570, FOXA3, HIVEP1, ZNF396, OTX1, ZNF320, RARA, ZNF711, ZNF37A, ZSCAN26, TFAP4, CLOCK, HMG20B, PITX2, ZNF410, MIXL1, ZNF354B, TBX21, INSM1, ATF6B, FOXD4L4, PITX1, PPARG, TFCP2L1, SP8, ARX, ZFP28, HOXC4, HDX, GMEB2, SHOX, YBX2, IKZF4, TET1, EHF, ATF1, KLF8, PBX1, PLAGL1, ERF, ZNF329, SREBF1, ZNF175, ARID5A, FOXD4, NR4A2, HNF4A, ZNF124, FOXO4, ZNF90, DMRTA2, HES2, FOXJ2, ELK3, YY1, SMAD1, CEBPB, TP73, STAT2, POU3F3, ZNF439, FOXD3, HIF1A, KLF16, KLF17, HOXD12, PKNOX1, HIVEP3, RBAK, GLIS1, FOXK2, ZSCAN22, ZBTB49, ZKSCAN2, GLIS2, KDM2B, ZNF534, ZNF653, MXD3, FOXE3, ZNF749, ZNF440, TFEC, ZNF549, NANOG, ZNF101, ZFHX4, ZNF880, FOXS1, PURA, PAX7, ZNF691, DMRT1, ZNF513, ZHX1, FOSL2, HOXB13, NR1I3, ZNF345, LMX1B, MECP2, FOXL1, CUX1, ZNF805, HOMEZ, ZNF674, SIX5, E4F1, ZNF98, ISX, ZNF483, GATA6, ZNF114, ZNF25, SIX4, ZNF419, TFAP2E, ZBTB7C, SPDEF, AHR, SPIB, NR1D1, MEF2C, ZNF823, ZNF235, PRRX2, ZNF641, ZNF492, ZNF564, MAZ, TCF7L1, ZBTB48, NFATC2, ZNF860, ZNF324, ZNF677, KLF14, JUND, ELK1, THAP1, ZSCAN1, NPAS1, FOXO6, ZIK1, ZNF667, ZNF2, LHX3, MNT, ZFP30, FOXP4, SOX11, BHLHE40, HEYL, MYRF, TFAP2B, CRX, ZNF200, TLX1, EGR4, ESR1, IRF5, ESR2, ZNF283, ALX4, ZNF441, BACH1, TCF24, EMX2, MSGN1, MAFK, SEBOX, ZNF317, HOXB3, TBP, HIF3A, FOXL2, GLI1, SOX14, ETV7, TCF3, ZNF852, ZSCAN9, HOXD11, KLF15, KLF12, ZNF423, CEBPD, ZNF223, ZNF543, FOXC2, ZNF484, ETS2, OVOL2, DUX4, BHLHE23, BARHL2, TBX15, SOX8, RARB, TAL2, NFIX, GLI4, MAFB, CUX2, ATF4, DMRT2, ZNF415, MAFA, ETV2, ZBTB7A, MSX1, GATA4, ZNF585A, NKX2-1, ELF2, SOX2, TFE3, NFIA, NR4A1, CREBL2, NFATC3, HLX, MEIS1, CDC5L, BPTF, MYF5, ZIC4, NR1D2, ZNF141, GATA1, ZNF18, GATA3, FOS, ESRRB, ZBTB14, FLI1, ZNF224, LIN28B, OSR2, HSF5, DLX2, CXXC1, REL, GBX2, ZNF354A, SMAD4, POU2F1, PAX1, SIX3, BMAL2, MGA, HIC1, ZNF254, EOMES, TCFL5, ZIC3, ZNF219, FOXE1, IRX2, ZNF486, RARG, HNF1B, TBX1, SMAD3, ZNF136, FOXP1, HOXC12, ZNF281, YBX1, ZNF768, JUN, DLX6, MXD1, XPA, PITX3, ZNF737, ZEB1, NKX3-2, E2F1, HES6, HMBOX1, ZNF197, NPAS2, FOSL1, EN2, PAX4, UNCX, FOXQ1, FOXD4L5, SP3, ZNF680, ZNF554, HOXA11, VDR, ZNF705G, ZBTB20, ZNF449, IKZF1, ATF7, BHLHE22, ZBTB33, ZNF182, ZNF189, LHX4, ZFP64, PAX9, SOX3, FOXJ3, ETV1, ZBTB45, NKX2-8, NEUROD2, PRDM4, NKX2-3, DMBX1, POU4F1, SOX12, PKNOX2, GSX1, ZBTB34, ZNF84, ZNF75D, ZNF816, FOXK1, FERD3L, GTF3A, BHLHE41, TBX20, FOXB2, MBNL2, ZNF214, RXRB, ZKSCAN5, ZNF573, NHLH2, HBP1, ZEB2, ZFP1, ZNF789, ZNF28, DBP, RFX3, BCL11B, ZNF121, HOXB9, ZNF146, POU5F1B, NKX6-1, ZNF32, FOXN3, SOX5, NKX2-2, TEAD1, CREM, ZNF891, SP9, ZNF496, FOXO3, HOXD10, ZSCAN5C, HLF, ZNF45, TP63, RHOXF1, PHOX2A, HMGA1, ZNF180, POU3F1, SIM1, ZNF502, NRL, MYB, PGR, HAND1, TERF2, FOXM1, PBX2, ZNF580, FIGLA, HOXB6, ZNF766, ZNF793, ZNF433, BCL11A, SP6, ZNF250, ZNF527, ELF5, SOX10, ZIC5, HOXA10, ZNF296, SOX17, MESP1, CTCFL, TCF21, ZNF385D, BHLHA15, ZFP69B, HOXA2, NR1H3, BARHL1, HOXC8, HESX1, NR2F2, DPRX, HOXB4, BACH2, ZNF548, ISL2, ZSCAN29, ZNF555, ZIC2, ZNF584, HOXD4, ZNF248, LHX6, ZNF770, POU4F2, ZNF354C, IRX3, ZBED1
